Paper: PMC6857995
Source: Rummagene, which extracts columns of genes from supplementary tables. Genes are given as human symbols even where the study used another organism, and not in the table's order.

Column: ACR2-1-145-s001.docx-0-Gene_Symbol
Caption: consulting physician according to the National Institute for Health and Care Excellence (NICE) guidelines (nice.org.uk/guidance/ng**1**)  Click here for additional data file
Genes (57): TNFSF14, TNFRSF1A, CXCL8, CCL3, C9, LTF, LBP, F9, C3, FGF5, MAPK9, JUN, EDA, GDNF, OLR1, HP, LGALS3, JAK2, ELANE, IL27RA, CCL19, IGF2R, GP1BA, C2, AGER, C5, LCN2, CFH, SERPIND1, ISG15, MMP9, TNFRSF4, CFB, TNFSF9, IL25, F2, CD63, COL18A1, PLG, SERPINA5, PRTN3, SAA1, CCL5, LY86, MPO, S100A12, PI3, BPI, PLA2G2A, CHI3L1, CXCL1, IL19, CFI, LYZ, MMP3, MMP8, CRP

Column: ACR2-1-145-s001.docx-1-Gene_Symbol
Caption: consulting physician according to the National Institute for Health and Care Excellence (NICE) guidelines (nice.org.uk/guidance/ng**1**)  Click here for additional data file
Genes (16): GSTP1, MMP8, VWF, TNFRSF17, MMP9, PPY, SLAMF6, TNFRSF4, CXCL13, FABP5, ARSB, C3, LTF, F2, CD226, CXCL1

Column: ACR2-1-145-s001.docx-2-Gene_Symbol
Caption: consulting physician according to the National Institute for Health and Care Excellence (NICE) guidelines (nice.org.uk/guidance/ng**1**)  Click here for additional data file
Genes (30): CFH, HP, LCN2, C1S, VCAM1, CRP, LTF, F10, PLA2G2A, S100A12, C5, MMP3, IL17F, MPO, TNFRSF1A, CFI, C9, CFB, FGF23, SERPIND1, CHGA, IL33R, IGF2R, CXCL8, C3, COLEC11, MMP9, MMP8, F9, IL13RA1

Column: ACR2-1-145-s001.docx-3-Entrez_Gene_Symbol
Caption: consulting physician according to the National Institute for Health and Care Excellence (NICE) guidelines (nice.org.uk/guidance/ng**1**)  Click here for additional data file
Genes (88): TNFSF14, JAK2, PEX5, FABP5, CHI3L1, TNFRSF1A, HP, PAPPA, MMP9, GDNF, IL25, MRC1, IL27RA, C1S, F10, CCDC80, PLA2G2A, MMP3, MAPK9, C9, DPT, LRP8, ELANE, MICA, LYZ, IGF2R, C3, OLR1, MPO, EPO, FLT4, PLG, CCL19, CCL18, S100A12, HHLA2, DSG2, C2, TNFRSF17, C5, APOL1, LGALS3, TNFSF9, FUT5, CD226, LBP, LTF, GP1BA, PRTN3, CFI, CFB, CXCL1, CCL3, CAPG, BPI, CCL21, SLAMF6, ROBO3, CXCL13, F9, F2, FGF5, SERPINA10, SERPIND1, ETHE1, MEPE, CRP, FCGR2B, CFHR5, LCN2, CEBPB, IL33R, COL18A1, VCAM1, TNFRSF4, MATK, ALPL, CFH, SAA1, IL13RA1, MMP8, APCS, PI3, NR1D1, EIF5, CXCL8, PLXNB2, SERPINA3

Column: ACR2-1-145-s001.docx-4-Entrez_Gene_Symbol
Caption: consulting physician according to the National Institute for Health and Care Excellence (NICE) guidelines (nice.org.uk/guidance/ng**1**)  Click here for additional data file
Genes (47): NTN4, BMP6, CEBPB, APOE, AGER, OMD, ISG15, SERPINA5, EDA, SECTM1, CHGA, BMP7, MED1, AIMP1, IL19, GSTP1, JUN, SERPINA4, FUT3, RGMA, PPY, CA10, FGF23, LIN7B, NME1, GPC3, ARSB, ADSL, LGALS8, CDH6, COLEC11, CD63, VWF, SMAD2, PRKCB, HSPD1, VSIR, SHH, CNTN1, ENO2, BCAN, LY86, ASAH2, PPA1, IL17F, C3, CCL5

Column: ACR2-1-145-s002.docx-1-Serum_Cytokines_Mean_SD_pg_ml
Caption: ex vivo with directly conjugated antibodies according to previously defined protocols 17, 18 (see **supplementary methods**)  Click here for additional data file
Genes (8): IL17A, TNF, IL10, IL4, IL2, IL6, IL1B, IL17F
